Paper: PMC8607722 (part 7 of 20)
Source: Rummagene, which extracts columns of genes from supplementary tables. Genes are given as human symbols even where the study used another organism, and not in the table's order.

Column: 40246_2021_368_MOESM3_ESM.xlsx-DE-ACC-Unnamed_13
Caption: We have used single-cell RNAseq data from **3**  Additional file 3. Supplementary Tables - 4, 10, 13, 14, 17, 18, 19
Genes (2495): A2M, AACS, AADAT, AAK1, AASDHPPT, ABAT, ABCA10, ABCA3, ABCA5, ABCA6, ABCB6, ABCC8, ABCD2, ABHD14A, ABHD6, ABI2, ABITRAM, ABLIM1, ACACA, ACADSB, ACADVL, ACAP3, ACAT1, ACAT2, ACOT7, ACP1, ACSL3, ACSL6, ACTG1, ACTL6B, ACTN1, ACTN2, ACTR10, ACTR3B, ACVR2A, ADAM11, ADAM22, ADAM23, ADAM28, ADAMTS19, ADAP2, ADARB2, ADCY1, ADCY2, ADCY6, ADCY7, ADCYAP1R1, ADD2, ADD3, ADGRA1, ADGRB1, ADGRB2, ADGRB3, ADGRG1, ADGRL1, ADGRL2, ADGRL3, ADI1, ADNP2, ADRA1A, ADSS2, AFAP1, AFDN, AFF3, AGAP1, AGAP2, AGBL4, AGFG1, AGPAT4, AGTPBP1, AHI1, AHNAK2, AHSA1, AIF1, AJAP1, AK3, AK5, AK6, AKAP1, AKAP12, AKAP5, AKAP6, ALAD, ALCAM, ALDH1L2, ALDH3A2, ALDH5A1, ALDOA, ALDOC, ALG9, ALOX5, ALS2, AMER2, AMIGO1, AMMECR1, AMN1, AMPH, ANAPC13, ANK2, ANK3, ANKDD1A, ANKIB1, ANKRD12, ANKRD18A, ANKRD18B, ANKRD24, ANKRD26, ANKRD28, ANKRD29, ANKRD30B, ANKRD36, ANKRD36B, ANKRD36C, ANKRD44, ANKRD6, ANKS1B, ANKS6, ANKZF1, ANO3, ANO4, ANO5, ANXA7, AOAH, AOPEP, AP3B2, AP3M2, AP3S1, AP4S1, APBA2, APBB1, APBB1IP, APBB2, APC2, APIP, APLP1, APOE, APOO, APP, ARAP2, ARCN1, ARF5, ARFGEF2, ARFGEF3, ARHGAP15, ARHGAP20, ARHGAP21, ARHGAP22, ARHGAP23, ARHGAP24, ARHGAP25, ARHGAP29, ARHGAP32, ARHGAP4, ARHGAP44, ARHGEF12, ARHGEF17, ARHGEF28, ARHGEF3, ARHGEF4, ARHGEF7, ARHGEF9, ARID5B, ARK2C, ARL1, ARL4C, ARL6, ARL6IP1, ARL8B, ARMC9, ARMCX1, ARMCX4, ARMH4, ARNT2, ARPP19, ARPP21, ASAP1, ASAP2, ASB8, ASNS, ASPH, ASRGL1, ASXL3, ATAD2, ATCAY, ATF2, ATIC, ATL1, ATL2, ATOSA, ATP13A2, ATP1A3, ATP1B1, ATP1B2, ATP2A2, ATP2B1, ATP2B2, ATP2B3, ATP2B4, ATP5F1A, ATP5F1B, ATP5IF1, ATP5MF, ATP5MG, ATP5MJ, ATP5MK, ATP5PB, ATP5PD, ATP5PF, ATP5PO, ATP6AP2, ATP6V0A1, ATP6V0C, ATP6V0D1, ATP6V0E2, ATP6V1A, ATP6V1C1, ATP6V1D, ATP6V1E1, ATP6V1G2, ATP6V1H, ATP8A1, ATP8A2, ATP8B4, ATP9A, ATR, ATRNL1, ATXN2, AUH, AUTS2, AZI2, AZIN1, B2M, B3GALNT1, B3GALT2, B3GAT1, B3GLCT, B4GALNT1, B4GALNT4, B4GALT6, B4GAT1, BAALC, BAIAP2, BAIAP3, BASP1, BAZ2A, BBS1, BBS2, BCAN, BCAP29, BCL11A, BCL11B, BDP1, BEND6, BEX1, BEX2, BEX3, BEX4, BEX5, BHLHE41, BICD1, BICDL1, BIN2, BIVM, BLNK, BMERB1, BMPR2, BMS1, BNIP3, BOLA3, BPNT2, BRINP3, BRSK2, BRWD1, BSG, BSN, BTBD10, BTBD3, BTBD8, BTF3L4, BTRC, BZW1, C11orf87, C1QA, C1QB, C1QC, C1orf115, C1orf122, C1orf21, C22orf39, C2orf69, C2orf72, C2orf80, C3, C8orf34, CA10, CA11, CABP1, CACNA1A, CACNA1B, CACNA1C, CACNA1D, CACNA1E, CACNA1G, CACNA1I, CACNA2D1, CACNA2D3, CACNB2, CACNB3, CACNG2, CACNG3, CACNG8, CACYBP, CADM1, CADM2, CADPS, CADPS2, CALB1, CALCOCO1, CALD1, CALM1, CALM2, CALM3, CALN1, CALU, CALY, CAMK2A, CAMK2B, CAMK2D, CAMK2G, CAMK2N1, CAMK4, CAMKV, CAMLG, CAMSAP2, CAMTA1, CAND1, CAP2, CAPN2, CAPN7, CAPRIN2, CAPS2, CASD1, CASK, CBLN2, CBLN4, CC2D1A, CCDC136, CCDC144A, CCDC148, CCDC171, CCDC181, CCDC191, CCDC28A, CCDC30, CCDC34, CCDC57, CCDC6, CCDC82, CCDC85A, CCDC88A, CCDC92, CCDC93, CCK, CCNG2, CCNT2, CCNY, CCP110, CCPG1, CCSER1, CCSER2, CCT2, CCT3, CCT4, CD14, CD200, CD4, CD47, CD53, CD74, CD84, CD99L2, CDC123, CDC14B, CDC42, CDC42BPA, CDC42BPB, CDC42EP3, CDC5L, CDC7, CDH10, CDH11, CDH12, CDH13, CDH18, CDH2, CDH7, CDH8, CDH9, CDHR3, CDK14, CDK20, CDK5, CDK5R1, CDK5RAP2, CDK7, CDKL2, CDKN2D, CDO1, CELF4, CELF5, CELSR2, CEMIP2, CEP112, CEP126, CEP15, CEP164, CEP290, CEP43, CEP57, CEP85L, CEP97, CERS5, CERS6, CES4A, CETN2, CFAP221, CFAP298, CFAP44, CFAP46, CFAP69, CFAP70, CFAP91, CGREF1, CGRRF1, CHCHD2, CHD3, CHD5, CHGA, CHGB, CHL1, CHM, CHMP5, CHN1, CHPT1, CHRD, CHRM3, CIBAR1, CISD1, CISD2, CIT, CKAP5, CKB, CKMT1B, CLASP1, CLASP2, CLCN3, CLCN4, CLDN12, CLDND1, CLEC7A, CLIP1, CLIP3, CLIP4, CLK4, CLNS1A, CLSTN1, CLTB, CLU, CLVS2, CMAS, CMC2, CMTM4, CMYA5, CNGB1, CNIH1, CNKSR2, CNNM1, CNOT7, CNR1, CNRIP1, CNTN1, CNTN3, CNTN4, CNTN5, CNTN6, CNTNAP1, CNTNAP2, CNTNAP4, CNTNAP5, COA3, COBL, COG1, COG6, COL11A1, COL12A1, COL16A1, COL19A1, COL21A1, COL24A1, COL5A2, COL5A3, COL6A1, COL7A1, COL9A1, COLGALT2, COLQ, COPRS, COPS6, COPS8, COPS9, CORO2B, CORO6, COX6C, COXFA4, CPD, CPE, CPEB1, CPEB4, CPED1, CPLANE1, CPLX2, CPNE1, CPNE4, CPNE6, CPNE7, CPNE8, CPNE9, CPSF6, CPT1C, CRACD, CRB1, CRBN, CREG2, CRELD2, CRIPT, CRTAC1, CRTC3, CSE1L, CSF1R, CSF2RA, CSF3R, CSGALNACT2, CSMD1, CSMD2, CSMD3, CSNK2A1, CSPG5, CSPP1, CSRNP2, CSRNP3, CSTF3, CSTPP1, CTDSPL, CTNNA2, CTNNAL1, CTNND2, CTSF, CTTN, CUL2, CUL4B, CUTA, CX3CR1, CXADR, CYB561, CYBA, CYBB, CYCS, CYFIP1, CYFIP2, CYP2U1, CYP46A1, CYP4X1, CYTH4, DAAM1, DACH2, DAPK1, DCAF6, DCLK1, DCLK2, DCTN1, DCTN3, DCUN1D4, DCUN1D5, DCX, DDAH1, DDHD1, DDRGK1, DDX1, DDX24, DDX25, DDX51, DEF6, DENND1B, DENND5B, DGKB, DGKE, DGKG, DGKH, DGKI, DHCR24, DHRS9, DHX36, DIP2C, DIPK1A, DIPK1B, DIRAS2, DIXDC1, DKK3, DLD, DLG1, DLG2, DLG3, DLG5, DLGAP1, DLGAP2, DLX1, DMAC1, DMD, DMPK, DMTN, DNAAF11, DNAH14, DNAH6, DNAH7, DNAJA4, DNAJB2, DNAJB4, DNAJB9, DNAJC12, DNAJC19, DNAJC6, DNAJC7, DNAJC8, DNAJC9, DNER, DNM1, DNM1L, DNM3, DOCK2, DOCK3, DOCK8, DOCK9, DOP1A, DOP1B, DPP10, DPP6, DPY19L1, DPY19L2, DPYD, DPYSL2, DPYSL3, DPYSL4, DRC11, DRP2, DST, DSTN, DTNA, DTNB, DTWD1, DTX4, DUSP26, DYNC1H1, DYNC1I1, DYNC1I2, DYNC1LI1, DYNC2H1, DYNC2I1, DYNC2LI1, DYNLL1, DYNLRB1, DYNLT3, DZIP1, DZIP3, EAPP, ECE2, ECPAS, EDIL3, EFNB2, EFNB3, EFR3A, EFR3B, EHD3, EIF1B, EIF4E3, EIF4G3, ELAC2, ELAPOR1, ELAPOR2, ELAVL2, ELAVL3, ELAVL4, ELMOD1, ELOVL4, ELP1, EMC4, EMC7, EML5, EML6, ENAH, ENC1, ENO2, ENOPH1, ENOX1, ENPP4, ENPP5, ENTPD3, EPB41L1, EPB41L4B, EPDR1, EPHA3, EPHA4, EPHA5, EPHA7, EPHB6, EPHX4, EPM2AIP1, EPN2, EPRS1, ERBB4, ERC1, ERC2, ERG28, ERI3, ERICH3, ERO1B, ESYT2, ESYT3, ETFDH, EVI2B, EXD2, EXOC6B, EXOSC10, EXTL2, FAAH, FABP3, FADS3, FAHD2B, FAIM2, FAM107A, FAM133A, FAM135B, FAM13C, FAM161A, FAM169A, FAM171A1, FAM171B, FAM177A1, FAM184A, FAM184B, FAM204A, FAM217B, FAM227A, FAM32A, FAM3C, FAM76B, FAM81A, FAM8A1, FANCL, FAR1, FARP1, FARSB, FAT3, FAXC, FBN1, FBXL16, FBXL2, FBXL5, FBXO16, FBXO21, FBXO41, FBXO44, FBXO9, FBXW2, FBXW7, FCGRT, FDX2, FECH, FEM1B, FERMT2, FERRY3, FEZ1, FGD2, FGF12, FGF14, FGF9, FGFR1, FHL1, FHOD3, FIGN, FIS1, FKBP3, FLNB, FLRT2, FLRT3, FMN2, FMR1, FNDC4, FNDC5, FOCAD, FOXG1, FOXP1, FRAS1, FRMD3, FRMPD4, FRRS1L, FRY, FSD1, FSD1L, FSIP1, FSTL5, FTH1, FUBP3, FUNDC1, FUT9, FXR1, FXYD6, FYB1, FYN, FZD3, G3BP2, GABARAPL2, GABBR1, GABBR2, GABRA1, GABRA2, GABRA3, GABRA4, GABRA5, GABRB1, GABRB2, GABRB3, GABRD, GABRG1, GABRG2, GABRG3, GAD1, GAD2, GAL3ST4, GALNT11, GALNT13, GALNT16, GALNT18, GAP43, GAPDH, GAS7, GDA, GDAP1, GDI1, GDPD1, GET1, GFOD1, GFPT2, GGH, GHITM, GLMN, GLO1, GLRA3, GLRB, GLRX5, GLS2, GLUD1, GMCL1, GMFB, GNAI1, GNAL, GNAO1, GNB5, GNG3, GNL1, GNPTAB, GOLGA7, GOLGA7B, GOLGA8B, GOLGB1, GOLM1, GOLM2, GOLT1B, GOT1, GPALPP1, GPAT2, GPATCH8, GPC1, GPC6, GPHN, GPI, GPLD1, GPM6A, GPM6B, GPR12, GPR137C, GPR155, GPR158, GPR180, GPR183, GPR19, GPR22, GPR34, GPR63, GPRASP1, GRAMD1C, GRB10, GRB14, GRHL1, GRIA1, GRIA2, GRIA3, GRIA4, GRIK1, GRIK2, GRIK3, GRIN1, GRIN2A, GRIN2B, GRIN3A, GRIP1, GRIP2, GRM1, GRM3, GRM5, GRM7, GSK3B, GSKIP, GSS, GSTA4, GSTO2, GTF2A1, GTF2H1, GTF2H3, GTF3A, GTF3C1, GUCY1A2, GUCY1B1, GUK1, GULP1, H2AZ1, HABP4, HACD3, HACE1, HACL1, HARS1, HAVCR2, HBS1L, HCFC2, HCN1, HDAC4, HDGFL3, HDHD2, HECTD1, HECW1, HECW2, HERC1, HID1, HIGD1A, HIKESHI, HINT1, HINT3, HIP1R, HIVEP1, HIVEP2, HLA-B, HLA-DMA, HLA-DMB, HLA-DPA1, HLA-DRA, HLA-DRB1, HLA-DRB5, HLA-E, HLF, HMGCLL1, HMGN4, HMGXB4, HMOX2, HNRNPLL, HNRNPU, HOMER1, HOOK1, HOOK2, HOOK3, HOPX, HPCAL1, HPCAL4, HPRT1, HRAS, HS6ST3, HSBP1, HSD17B12, HSD17B4, HSDL1, HSF2, HSP90AA1, HSP90AB1, HSPA12A, HSPA13, HSPA4L, HSPA8, HSPB3, HSPE1, HSPH1, HTR2A, HTRA1, HYCC2, HYDIN, IARS2, ICA1L, IDH3A, IDH3G, IDI1, IDS, IFI16, IFIT1, IFNGR1, IFT20, IFT22, IFT38, IFT43, IFT46, IFT54, IFT57, IFT81, IFT88, IGFBP5, IGL, IGSF11, IGSF6, IGSF8, IGSF9B, IL13RA1, IL17RA, IL18, IL1RAPL1, IL6R, IL6ST, ILDR2, IMMP1L, INA, INPP1, INPP4B, INPP5D, INPP5F, INTS2, INTU, IPO5, IPO8, IQCK, IQGAP1, IQSEC1, IQSEC3, IRF8, ITFG1, ITGA7, ITGAX, ITGB1BP1, ITGB8, ITM2C, ITPR1, ITPR2, ITPRID2, ITSN1, JAKMIP1, JAKMIP2, JAKMIP3, JMY, JPH1, JPH3, JPH4, KALRN, KAT6B, KATNAL1, KAZN, KBTBD11, KCMF1, KCNA1, KCNA2, KCNA3, KCNA6, KCNAB1, KCNAB2, KCNB1, KCNC1, KCNC2, KCND2, KCNH3, KCNH7, KCNIP2, KCNIP4, KCNJ3, KCNJ6, KCNJ9, KCNK1, KCNMA1, KCNN2, KCNN3, KCNQ2, KCNQ5, KCNT1, KCNT2, KCNV1, KCTD1, KCTD16, KCTD3, KCTD4, KCTD6, KDM5B, KGD4, KHDC4, KHDRBS2, KIAA0232, KIAA0319, KIAA0513, KIAA0586, KIAA0825, KIAA0930, KIAA1217, KIAA1549, KIAA1549L, KIDINS220, KIF1A, KIF1B, KIF21A, KIF3A, KIF3B, KIF5C, KIFAP3, KIFBP, KIFC2, KITLG, KLC1, KLC4, KLHDC10, KLHDC3, KLHL3, KLHL32, KLHL42, KMT2A, KNDC1, KPNA1, KPNA3, KRT222, KSR2, L1CAM, LAIR1, LAMB1, LAMTOR3, LAMTOR5, LAPTM4B, LAPTM5, LARGE1, LARP1B, LAS1L, LASP1NB, LAT2, LDB2, LDHA, LDHB, LDOC1, LEO1, LGI1, LGI4, LHFPL6, LIFR, LILRB1, LILRB4, LIMCH1, LIN7A, LINGO2, LMBRD1, LMBRD2, LMF1, LMLN, LMO3, LMO4, LMO7, LMTK2, LNPK, LONRF1, LONRF2, LPAR6, LPCAT2, LPCAT4, LPGAT1, LPIN1, LRATD1, LRCH2, LRFN5, LRP11, LRP1B, LRP8, LRRC2, LRRC28, LRRC40, LRRC49, LRRC4C, LRRC7, LRRC8B, LRRFIP2, LRRIQ1, LRRK2, LRRN1, LRRN3, LRRTM2, LRRTM3, LRRTM4, LSAMP, LST1, LTAP1, LTC4S, LUZP2, LY6H, LY86, LYNX1, LYRM1, LYVE1, LZTS3, MACIR, MAF, MAGED1, MAGEH1, MAGI1, MAGI2, MAL2, MAN1A2, MAN2A2, MAOB, MAP1A, MAP1B, MAP1LC3A, MAP1LC3B, MAP2, MAP2K4, MAP3K4, MAP3K7, MAP3K9, MAP4, MAP4K3, MAP4K5, MAP6, MAP7, MAP7D2, MAP9, MAPK10, MAPK11, MAPK6, MAPK8, MAPK9, MAPRE2, MAPT, MARCKSL1, MARK1, MAST1, MAST4, MAT2A, MATCAP1, MATR3, MBIP, MBLAC2, MBNL2, MBOAT2, MCF2, MCF2L2, MCFD2, MCTP1, MDGA2, MDH1, ME1, ME3, MEAF6, MED12L, MED21, MEF2A, MEF2C, MEGF9, MEIS2, MEIS3, MERTK, MFAP3L, MFF, MFN1, MGAT4C, MGAT5B, MGST3, MIB1, MICAL2, MICAL3, MICU1, MICU2, MICU3, MIGA1, MILR1, MINDY2, MINDY3, MIS18BP1, MKNK1, MKRN2, MLF2, MLH3, MLIP, MLLT11, MLLT3, MMP16, MMP17, MMS19, MNAT1, MOAP1, MOCS2, MOK, MORF4L2, MORN4, MOSMO, MPC2, MPDZ, MPHOSPH10, MPHOSPH9, MPPED1, MPPED2, MRAP2, MRAS, MRC1, MRPL39, MRPS10, MRPS11, MRPS22, MRPS25, MRPS35, MRTFB, MS4A7, MSANTD4, MSH3, MSMO1, MSRA, MT-CO1, MTA3, MTCH2, MTCL1, MTCL3, MTERF2, MTMR12, MTMR6, MTMR7, MTR, MTRES1, MTUS2, MXD1, MXI1, MXRA7, MYEF2, MYH10, MYL6, MYO16, MYO1B, MYO1F, MYO5A, MYO5C, MYO6, MYO9A, MYRIP, MYSM1, MYT1L, MZT2B, NAA25, NAALAD2, NAB1, NAE1, NAGPA, NAIP, NALCN, NALF1, NAMPT, NAP1L2, NAP1L3, NAP1L5, NAPB, NAPEPLD, NAV1, NAV3, NBEA, NCALD, NCAM1, NCAM2, NCAN, NCAPH2, NCDN, NCEH1, NCKAP1, NCOA7, NCR3LG1, NCS1, NDFIP1, NDFIP2, NDN, NDRG4, NDST3, NDUFA10, NDUFA13, NDUFA5, NDUFA8, NDUFAF1, NDUFB10, NDUFB2, NDUFB5, NDUFB6, NDUFB8, NDUFC1, NDUFC2, NDUFS6, NDUFS8, NEBL, NECAB1, NECAB2, NECAP1, NECTIN3, NEDD4L, NEFL, NEFM, NEGR1, NEIL1, NEK1, NEK10, NELL2, NENF, NETO1, NETO2, NEUROD6, NEXMIF, NF1, NFASC, NFE2L1, NFIB, NFIX, NGEF, NGRN, NHP2, NHS, NIN, NIPA1, NIPAL3, NKAIN2, NKAPD1, NKIRAS1, NKRF, NLGN1, NLGN2, NLGN4X, NLGN4Y, NLN, NME1, NME5, NME7, NMNAT2, NMT2, NNAT, NNT, NOL4, NOP56, NOS1AP, NOVA1, NPAS2, NPAS3, NPDC1, NPHP1, NPIPA1, NPM2, NPTN, NPTX1, NPTX2, NPTXR, NPY1R, NR1D2, NR2C1, NR2F1, NRBP2, NRCAM, NREP, NRG3, NRIP3, NRXN1, NRXN2, NRXN3, NSD2, NSD3, NSF, NSG1, NSG2, NSMCE3, NT5C2, NT5C3B, NTM, NTN4, NTNG1, NTRK2, NTRK3, NUCB2, NUDC, NUDT21, NUP133, NWD2, NYAP2, OAT, OBSL1, OCIAD1, OCIAD2, ODF2L, OGA, OGDHL, OGFRL1, OLA1, OLFM1, OLFM3, OLR1, OMG, OPCML, OPRM1, OPTN, ORC3, OSBPL1A, OSBPL6, OSBPL8, OTOGL, OTUD3, OXCT1, P2RY12, P2RY13, P4HTM, PACSIN1, PAGR1, PAIP2, PAK3, PAK5, PALD1, PALLD, PALM2AKAP2, PAM, PAPSS1, PAQR3, PARK7, PARP2, PATJ, PBX1, PCBP4, PCDH10, PCDH11X, PCDH17, PCDH19, PCDH20, PCDH7, PCDH8, PCDH9, PCGF5, PCLO, PCMTD2, PCNP, PCNT, PCNX1, PCP4, PCSK1, PCSK1N, PCSK2, PCSK5, PCYOX1, PDCD5, PDCD7, PDE10A, PDE1A, PDE1C, PDE2A, PDE4D, PDE4DIP, PDE8B, PDGFB, PDHX, PDIA2, PDIA6, PDP1, PDS5B, PDXP, PDZD2, PDZRN4, PEA15, PEBP1, PEG10, PEG3, PEX11B, PEX5L, PFKM, PFKP, PFN2, PGAP1, PGAP4, PGBD5, PGM2L1, PGP, PGRMC1, PHACTR2, PHACTR3, PHB1, PHIP, PHLDA1, PHLDB1, PHLDB2, PHLPP2, PHTF1, PHYHIPL, PI4KA, PIANP, PIGL, PIGZ, PIK3C3, PIK3CB, PITHD1, PITPNC1, PITPNM3, PJA1, PJA2, PJVK, PKD1, PKIA, PKIG, PKM, PKP4, PLA2G4C, PLCB1, PLCB2, PLCB4, PLCH1, PLD3, PLEKHA1, PLEKHA5, PLEKHA6, PLK2, PLOD2, PLPPR4, PLPPR5, PLRG1, PLS3, PLXDC2, PLXNA1, PLXNA2, PLXNA4, PLXNC1, PMM1, PNMA1, PNMA2, PNMA3, PNMA8A, PNPLA8, PNPT1, POLR2I, POLR3A, POLR3B, POLR3G, POMGNT1, POMT1, POU2F1, POU6F1, POU6F2, PPARGC1A, PPAT, PPFIA2, PPFIA4, PPFIBP1, PPIA, PPIL3, PPIP5K1, PPM1E, PPM1H, PPM1K, PPM1L, PPME1, PPP1R13B, PPP1R2, PPP1R7, PPP1R9A, PPP2R1A, PPP2R1B, PPP2R2B, PPP2R2C, PPP2R3A, PPP3CA, PPP3CB, PPP6C, PPP6R3, PRDX3, PREPL, PRICKLE1, PRICKLE2, PRKAA2, PRKACB, PRKAR1A, PRKAR1B, PRKAR2B, PRKCB, PRKCE, PRKCG, PRKCI, PRKCZ, PRKD1, PRMT8, PRNP, PRRT2, PRUNE2, PRXL2A, PSD2, PSD3, PSIP1, PSMA4, PSMA6, PSMA7, PSMB5, PSMB7, PSMC2, PSMC3, PSMC5, PSMD1, PSMD14, PTAFR, PTCHD1, PTER, PTGS1, PTK2, PTPDC1, PTPN11, PTPN13, PTPN4, PTPN5, PTPRA, PTPRC, PTPRD, PTPRF, PTPRG, PTPRK, PTPRM, PTPRN, PTPRN2, PTPRR, PTPRS, PTPRT, PTPRZ1, PURG, PWWP2A, PXDN, PXK, PXYLP1, QDPR, QRSL1, QTRT1, R3HDM1, RAB11FIP4, RAB15, RAB18, RAB24, RAB26, RAB27B, RAB2A, RAB30, RAB3B, RAB3C, RAB3GAP1, RAB3GAP2, RAB3IP, RAB6B, RAB9B, RABGAP1, RAD18, RAD51C, RALGDS, RALGPS1, RALYL, RANBP17, RAP1GAP, RAPGEF4, RAPGEF5, RAPGEFL1, RASAL1, RASAL2, RASGEF1A, RASGRF1, RASGRF2, RASGRP1, RAVER2, RB1CC1, RBFOX1, RBFOX2, RBP4, RBX1, RCAN1, RCAN2, RCN2, RCSD1, RDH11, REEP1, REEP2, REEP5, REPS1, REPS2, RETREG1, REV3L, RFK, RFX3, RGS10, RGS11, RGS17, RGS2, RGS4, RGS6, RGS7, RGS7BP, RHBDF2, RHBDL1, RHOBTB3, RHPN1, RIC3, RIC8B, RIMBP2, RIMKLB, RIMS1, RIMS2, RIMS3, RIPOR1, RIPOR2, RNASET2, RNF11, RNF112, RNF123, RNF144A, RNF150, RNF157, RNF180, RNF20, RNF207, RNF213, RNF24, RNF34, ROBO1, ROBO2, ROCK2, RPGRIP1L, RPH3A, RPL21, RPL22, RPL35, RPL35A, RPL37A, RPL38, RPL7, RPL9, RPS12, RPS6KA2, RPS6KA6, RPS6KC1, RPS6KL1, RRAGB, RRAGD, RTF1, RTN1, RTN3, RTN4, RUFY2, RUFY3, RUNDC1, RUNDC3A, RUNDC3B, RUNX1T1, RUSC1, RXFP1, RYBP, RYR2, RYR3, SACS, SAFB2, SAMD12, SAMSN1, SANBR, SARAF, SASH1, SAT1, SATB1, SATB2, SC5D, SCAI, SCAMP1, SCAMP5, SCAPER, SCARB2, SCD5, SCG2, SCG3, SCG5, SCHIP1, SCN1A, SCN2A, SCN2B, SCN3A, SCN3B, SCN8A, SCN9A, SCOC, SCP2, SCRG1, SCYL2, SEC11C, SEC14L2, SEC14L5, SEC23A, SEC62, SECISBP2L, SEL1L3, SELENOI, SELENOM, SELENOW, SELPLG, SEMA3A, SEMA3C, SEMA4A, SEMA4B, SEMA4F, SERGEF, SERINC1, SERINC3, SERPINB9, SERPINE2, SERPINI1, SERTM1, SESTD1, SEZ6, SEZ6L, SEZ6L2, SFMBT2, SFXN1, SFXN3, SGCB, SGCE, SGIP1, SGSM1, SGSM3, SGTB, SH2D5, SH3BGRL2, SH3GL2, SH3GL3, SH3PXD2A, SH3YL1, SHANK2, SHANK3, SHC2, SHC3, SHISA7, SHISA9, SHPRH, SIAE, SIDT1, SIK3, SIPA1L1, SIRT2, SIRT5, SKIC3, SKIC8, SKP1, SLAIN1, SLC12A2, SLC12A5, SLC12A8, SLC13A3, SLC16A14, SLC16A7, SLC17A7, SLC1A1, SLC1A2, SLC1A3, SLC20A1, SLC22A15, SLC22A17, SLC24A2, SLC25A11, SLC25A12, SLC25A14, SLC25A27, SLC25A36, SLC25A4, SLC25A40, SLC26A4, SLC2A13, SLC2A3, SLC2A5, SLC30A9, SLC35A1, SLC35A5, SLC35F1, SLC35F3, SLC35G2, SLC36A1, SLC37A3, SLC38A1, SLC39A6, SLC3A2, SLC41A3, SLC44A1, SLC44A5, SLC4A10, SLC4A3, SLC4A4, SLC4A8, SLC5A3, SLC60A1, SLC6A1, SLC6A15, SLC6A17, SLC75A1, SLC7A14, SLC8A2, SLC9A6, SLC9A7, SLC9A9, SLC9B2, SLCO2B1, SLCO3A1, SLF1, SLIRP, SLIT1, SLIT2, SLIT3, SLITRK1, SLITRK2, SLITRK4, SLITRK5, SLK, SLX4, SMAD2, SMARCA1, SMARCA2, SMARCA4, SMARCD3, SMC6, SMCHD1, SMIM13, SMIM17, SMIM43, SNAP25, SNAP91, SNCA, SNCB, SNN, SNPH, SNTB2, SNTG1, SNU13, SNX10, SNX14, SNX17, SNX3, SNX32, SNX4, SOBP, SOCS6, SOD1, SOHLH1, SON, SORBS1, SORBS2, SORCS1, SORCS3, SORL1, SOX5, SP110, SPAG16, SPAG9, SPARC, SPARCL1, SPART, SPAST, SPATA6L, SPATA7, SPATS2L, SPCS1, SPCS2, SPEF2, SPEG, SPHKAP, SPIDR, SPINT2, SPIRE2, SPOCK1, SPOCK2, SPOCK3, SPP1, SPRY2, SPRY4, SPRYD7, SPTAN1, SPTBN1, SPTBN4, SPTLC1, SRCIN1, SRD5A3, SREK1, SRGAP2, SRGAP2B, SRGAP2C, SRGAP3, SRM, SRP72, SRPK1, SRPK2, SRPRB, SRRM3, SRRM4, SS18L1, SSTR1, SSTR2, SSX2IP, ST3GAL6, ST6GAL1, ST6GAL2, ST6GALNAC5, ST7, ST8SIA1, ST8SIA3, STAB1, STARD13, STARD3NL, STARD4, STARD7, STAT4, STEAP2, STK36, STK39, STMN1, STMN2, STMN3, STMN4, STOX2, STRAP, STX12, STX1A, STX3, STXBP1, STXBP4, STXBP5, STXBP5L, STXBP6, SUCLG1, SULF2, SULT4A1, SUMO1, SUN1, SUPT16H, SUPT3H, SUPT7L, SUSD4, SV2A, SV2B, SVIP, SVOP, SYCE1, SYK, SYN1, SYN2, SYN3, SYNE1, SYNGR1, SYNGR3, SYNJ1, SYNJ2, SYNJ2BP, SYNM, SYNPO2, SYNPR, SYP, SYT1, SYT11, SYT13, SYT14, SYT16, SYT4, SYT5, SYT7, SYTL2, TACC2, TAFA1, TAFA2, TAGLN3, TAL1, TANC2, TAOK1, TAOK3, TARBP1, TARS3, TBC1D24, TBC1D32, TBCA, TBCE, TBL1XR1, TBXAS1, TCAIM, TCEA2, TCEAL2, TCEAL6, TCEAL7, TCEAL9, TCERG1, TCF4, TCP1, TDRD6, TDRP, TEAD1, TENM1, TENM2, TENM3, TERF1, TERF2, TESPA1, TEX2, TF, TFEC, TFRC, THOC2, THOC7, THRA, THRB, THSD7A, THY1, TIMM13, TIMM21, TIMP2, TIPRL, TJP1, TLCD4, TLE2, TLR4, TM2D3, TM7SF2, TM9SF3, TMCC1, TMED10, TMED4, TMED8, TMEFF2, TMEM106A, TMEM106B, TMEM106C, TMEM108, TMEM126A, TMEM130, TMEM132B, TMEM135, TMEM145, TMEM14A, TMEM151B, TMEM167A, TMEM178A, TMEM178B, TMEM184B, TMEM196, TMEM205, TMEM232, TMEM25, TMEM35A, TMEM47, TMEM59, TMEM59L, TMEM67, TMEM9, TMIGD3, TMOD2, TMSB4X, TMTC1, TMTC3, TMX3, TMX4, TNFRSF1B, TNIK, TNKS, TNRC6A, TNRC6C, TOM1L2, TOMM20, TOMM5, TOMM6, TOMM70, TOP2B, TOX, TP53BP1, TPGS2, TPPP, TRAF6, TRAK2, TRANK1, TRAP1, TRAPPC13, TRDMT1, TRHDE, TRIB2, TRIM2, TRIM23, TRIM37, TRIM9, TRMT11, TRMT9B, TRO, TRPC1, TSC22D1, TSC22D3, TSGA10, TSHZ2, TSLIG1, TSLIG3B, TSN, TSPAN13, TSPAN3, TSPAN5, TSPAN7, TSPOAP1, TSPYL1, TSPYL2, TSPYL4, TTBK2, TTC21A, TTC21B, TTC3, TTC33, TTC7B, TTC8, TTC9B, TTLL7, TTN, TTYH1, TUBA1A, TUBA4A, TUBB, TUBB2A, TUBB3, TUBB4A, TUBE1, TUBG2, TUBGCP6, TUSC3, TXNL4A, TYRO3, TYROBP, UBA5, UBA7, UBAP1L, UBE2QL1, UBE2V2, UBE3A, UBL3, UBLCP1, UBP1, UBR1, UBR4, UBR5, UBXN2B, UCHL1, UCHL3, UFC1, UGGT2, UGP2, ULK1, UNC13A, UNC13B, UNC13C, UNC45A, UNC5A, UNC5D, UNC79, UNC80, UPF3A, UPP1, UQCRFS1, UQCRH, USP11, USP13, USP14, USP22, USP24, USP30, USP31, USP33, USP47, USP49, USP53, USP9X, USP9Y, UTP4, VAMP2, VCF1, VDAC3, VEZT, VGF, VKORC1L1, VPS37A, VPS53, VSIR, VSNL1, VSTM2A, VSTM2B, VTI1B, VWA3A, VWA5B2, VWA8, VXN, WAC, WASF1, WASF3, WDFY1, WDR17, WDR19, WDR20, WDR46, WDR47, WDR54, WDR7, WNK2, WNT10B, WSCD2, WWP1, XAF1, XKR4, XKR6, XRCC6, XTBD1, XYLT1, YARS1, YEATS2, YJEFN3, YLPM1, YME1L1, YPEL5, YWHAG, YWHAH, YWHAQ, YWHAZ, ZBBX, ZBED11, ZBTB16, ZBTB35, ZBTB43, ZC3H13, ZC3H8, ZCCHC17, ZCRB1, ZDBF2, ZDHHC11, ZDHHC11B, ZDHHC20, ZDHHC23, ZFAND2B, ZFHX2, ZFP36L1, ZFP36L2, ZFP37, ZFP82, ZFR2, ZFYVE28, ZFYVE9, ZHX1, ZHX3, ZMAT2, ZMAT4, ZNF10, ZNF135, ZNF146, ZNF248, ZNF25, ZNF286A, ZNF346, ZNF365, ZNF382, ZNF385B, ZNF385D, ZNF415, ZNF429, ZNF441, ZNF449, ZNF451, ZNF471, ZNF483, ZNF510, ZNF519, ZNF532, ZNF536, ZNF540, ZNF568, ZNF605, ZNF667, ZNF706, ZNF710, ZNF793, ZNF814, ZNF827, ZNF883, ZNF91, ZSCAN1, ZSCAN23, ZYG11B, ZYX, ZZZ3

Column: 40246_2021_368_MOESM3_ESM.xlsx-DE-ACC-Unnamed_14
Caption: We have used single-cell RNAseq data from **3**  Additional file 3. Supplementary Tables - 4, 10, 13, 14, 17, 18, 19
Genes (548): AACS, AASS, ABCC9, ABLIM1, ABLIM3, ACTN1, ADAM11, ADAM12, ADARB2, ADCY2, ADCYAP1R1, ADGRL2, ADH5, AFDN, AGL, AHI1, AJAP1, AK5, AKAP13, ALCAM, ALDH3A2, AMY2B, ANKRD36B, ARHGAP29, ARHGAP5, ARHGEF10L, ARNT2, ARPP19, ARPP21, ASAP2, ASXL3, ATP13A2, ATP2C2, ATP5F1B, ATP6V0E2, ATXN7L2, B2M, B3GAT1, B4GAT1, BASP1, BBS7, BCL11A, BCL11B, BCL6, BCO2, BMAL2, BMP2K, BRINP2, BTBD3, BTG1, BTN3A1, C11orf87, C14orf132, C2CD5, CACNA1E, CACNA1G, CACNA2D3, CACNB2, CADM1, CADPS2, CALCRL, CAMK1D, CAMK1G, CAMK2A, CAMK2D, CAMK4, CAP2, CAPRIN2, CAPS2, CBLN2, CCDC186, CCDC80, CCK, CCN2, CD200, CD36, CDCP1, CDH11, CDH12, CDH18, CDH2, CDH6, CDH7, CDH8, CDHR1, CDK5RAP3, CEP15, CEP164, CES3, CFAP251, CFAP298, CFAP90, CFLAR, CHN1, CHN2, CHRD, CHRM2, CHRM3, CIT, CLK1, CLK4, CMAS, CNR1, CNTN3, CNTN4, CNTN5, CNTN6, CNTNAP5, COBL, COL11A1, COL12A1, COL16A1, COL19A1, COL21A1, COL24A1, COL5A3, COL6A1, COL7A1, COL9A1, COLGALT2, CORO1C, CORO6, CPE, CPLX2, CPNE5, CPNE7, CPNE8, CREG2, CRHR2, CRYM, CSMD3, CST3, CSTF3, CUX1, CXXC4, CYP26B1, CYP4X1, DCC, DCLK1, DGKA, DIP2A, DIRAS2, DLC1, DLG1, DLX1, DNAH14, DNAH7, DNER, DOCK10, DOCK4, DOCK9, DOK6, DPY19L1, DPYD, DSEL, EFHD2, EIF1B, ELAVL4, ELL2, ELMO1, ELP1, EML6, ENTPD3, EPB41, EPCAM, EPHB6, EPS8L2, ERBB4, ERC1, ETV1, ETV5, EVL, FABP6, FABP7, FAM107A, FAM171A1, FAM89A, FARP1, FAT3, FBXO16, FEZF2, FGFR1, FKBP3, FLRT2, FMNL2, FNBP4, FOXP2, FRAS1, FSD1, GABRA2, GABRA3, GAD1, GAD2, GALNT10, GALNT12, GALNT13, GALNT18, GDPD2, GFOD1, GLIPR1, GNAL, GNG2, GOLGA7B, GOLIM4, GPR137C, GREM2, GRHL1, GRIA3, GRIA4, GRID2, GRIK2, GRIN3A, GRIP1, GRM1, GRM3, GRM4, GRM8, GSAP, GSE1, GSTA4, GULP1, HIVEP2, HLF, HLTF, HMGN3, HOOK2, HOPX, HRH2, HS3ST4, HSPB3, HTR2C, HTRA1, ICA1L, ID2, IDS, IGF1, IGFBP5, IL1RAPL1, INPP5F, IRAG2, IRS2, ITFG1, ITGA8, ITGB8, ITM2A, ITM2C, ITPR1, KATNAL2, KATNBL1, KCNC2, KCNIP1, KCNIP2, KCNIP4, KCNJ6, KCNMB2, KCNN3, KCNQ5, KCNT2, KCTD1, KCTD16, KCTD6, KIAA0319, KIAA1671, KIFAP3, KITLG, KLF7, KLHL3, KLHL5, LAMB1, LCORL, LDB2, LDHA, LGI4, LHFPL2, LHFPL6, LIMCH1, LMO7, LPCAT4, LRRC1, LRRC2, LRRC4C, LRRC8B, LRRTM2, LRRTM3, LRRTM4, LUZP2, MAF, MAN1C1, MAP1LC3A, MAP3K13, MAP3K5, MAPK10, MAST4, MC4R, MCTP1, MDH1, MEIS2, MEIS3, MELTF, MGAT4C, MGAT5B, MICU1, MLLT3, MNAT1, MPP7, MT-CO1, MT-CO2, MT-CYB, MT-ND1, MT-ND2, MT-ND4, MYBPHL, MYLIP, MYO16, MYO1B, MYRIP, NAALAD2, NBEA, NCK2, NDRG1, NECAB1, NECTIN3, NEK11, NELL1, NETO1, NFE2L2, NGEF, NGLY1, NIPSNAP3B, NPAS3, NPTX1, NPY1R, NR2F1, NR4A3, NREP, NRP2, NRSN1, NRXN3, NSG1, NTNG1, NTRK2, NTRK3, NXPH2, NYAP2, OLFM3, OPRM1, P2RX7, PAK5, PAPSS2, PARM1, PARP2, PCDH17, PCDH7, PCDH8, PCP4, PDE3B, PDE4D, PDE9A, PDP1, PEA15, PGM2L1, PHACTR3, PHKB, PHLDB2, PIK3R1, PITPNC1, PIWIL1, PKD1, PKD2L1, PKP4, PLAGL1, PLCH1, PLD3, PLEKHH2, PLK2, PLXNA4, PLXNB1, PNN, PNPT1, POU6F2, PPFIA4, PPP3CA, PPP4R4, PREPL, PRKAR2A, PRKCE, PRKD1, PRMT2, PSD3, PSMA6, PTER, PTGER3, PTK2B, PTPRD, PTPRK, PTPRO, PTPRZ1, PUS7L, PXDN, QKI, QRFPR, R3HDM2, RAB15, RAB26, RAB3B, RAB3C, RALGPS2, RANBP17, RAPGEF6, RASSF7, RCAN2, RFPL2, RGS6, RGS7, RHOBTB3, RIMBP2, RIPOR2, RMDN2, RNF144A, RNPC3, ROBO2, ROBO3, RPAP3, RPH3A, RTN1, RTN4, RTTN, RYR2, RYR3, SATB1, SCG2, SCN9A, SCPEP1, SEC14L2, SEC24D, SEL1L3, SEMA3E, SEMA5B, SEMA6D, SEZ6, SFMBT2, SGK1, SH3GL3, SHISA9, SHTN1, SIDT1, SLC24A2, SLC24A4, SLC25A4, SLC2A13, SLC35A1, SLC35B4, SLC36A1, SLC38A1, SLC44A1, SLC4A4, SLC4A8, SLC5A8, SLC6A1, SLIT2, SLITRK2, SMAP1, SMIM17, SMIM43, SNAP25, SNTB2, SNTG1, SOHLH1, SORBS1, SORCS1, SORCS2, SORCS3, SORL1, SOX2, SOX4, SPAG16, SPATS2L, SPHKAP, SPOCK1, SPOCK3, SPON1, SSX2IP, ST3GAL6, ST8SIA1, STAMBPL1, STARD13, STARD4, STAT4, STRBP, STXBP4, SULF2, SUSD4, SV2B, SYCP2, SYNPO2, SYNPR, SYT17, SYTL2, TAFA1, TBC1D1, TBK1, TCERG1, TENM3, TESPA1, THSD7A, THY1, TLE2, TLE4, TLL1, TMEM132B, TMEM14A, TMEM178A, TMEM232, TOX, TPT1, TRA, TRB, TRDMT1, TRHDE, TRIB2, TRIM22, TRIM36, TRMT9B, TRPM2, TRPS1, TSC22D1, TSHZ2, TSPAN7, TSPOAP1, TSTD1, TUBA1B, UBA6, USP12, USP28, USP6NL, VSTM2A, VSTM2B, VWC2L, WDR19, WSB1, ZEB2, ZMAT4, ZNF385B, ZNF385D, ZNF536, ZNF608, ZNF704, ZRANB2
